Paper: PMC12249748
Source: Rummagene, which extracts columns of genes from supplementary tables. Genes are given as human symbols even where the study used another organism, and not in the table's order.

Column: ijms-26-06497.nxml-Table_2-Gene
Genes (10): ITGAM VEGFA MRAS IRS1 GATA6 GATA4 MFN2 ITGA10 GAPDH IGF1R
